Paper: PMC10300367
Gene lists read by software from the paper's tables and supplementary files (Rummagene). Names were converted to human gene symbols, whatever the organism studied; row order is not kept.

Column: mmc1.pdf-4-Gene_name
Caption: of OEC of a conjunctival or corneal epithelial cell lineage, respectively (Figures 1A and **S1**)  Document S1. Figures S1–S4 and Table S1
Genes (10): KRT13, MUC5AC, KRT4, KRT7, MUC4, KRT3, PAX6, GAPDH, KRT12, BST2
